Gene lists read by software from the paper's tables and supplementary files (Rummagene). Names were converted to human gene symbols, whatever the organism studied; row order is not kept.

Genes (443): ANKH, CLN3, FLVCR1, FLVCR2, LETM1, LETM2, LETMD1, MAGT1, MFSD1, MFSD11, MFSD12, MFSD2A, MFSD2B, MFSD6, MFSD6L, MFSD8, MPC1, MPC1L, MPC2, MTCH1, MTCH2, NIPA1, NIPA2, NIPAL1, NIPAL2, NIPAL3, NIPAL4, NPC1, NPC1L1, OCA2, RHAG, RHBG, RHCG, SFXN1, SFXN2, SFXN3, SFXN4, SFXN5, SLC10A1, SLC10A2, SLC10A3, SLC10A4, SLC10A5, SLC10A6, SLC10A7, SLC11A1, SLC11A2, SLC12A1, SLC12A2, SLC12A3, SLC12A4, SLC12A5, SLC12A6, SLC12A7, SLC12A8, SLC12A9, SLC13A1, SLC13A2, SLC13A3, SLC13A4, SLC13A5, SLC14A1, SLC14A2, SLC15A1, SLC15A2, SLC15A3, SLC15A4, SLC15A5, SLC16A1, SLC16A10, SLC16A11, SLC16A12, SLC16A13, SLC16A14, SLC16A2, SLC16A3, SLC16A4, SLC16A5, SLC16A6, SLC16A7, SLC16A8, SLC16A9, SLC17A1, SLC17A2, SLC17A3, SLC17A4, SLC17A5, SLC17A6, SLC17A7, SLC17A8, SLC17A9, SLC18A1, SLC18A2, SLC18A3, SLC18B1, SLC19A1, SLC19A2, SLC19A3, SLC1A1, SLC1A2, SLC1A3, SLC1A4, SLC1A5, SLC1A6, SLC1A7, SLC20A1, SLC20A2, SLC22A1, SLC22A10, SLC22A11, SLC22A12, SLC22A13, SLC22A14, SLC22A15, SLC22A16, SLC22A17, SLC22A2, SLC22A23, SLC22A24, SLC22A25, SLC22A3, SLC22A31, SLC22A4, SLC22A5, SLC22A6, SLC22A7, SLC22A8, SLC22A9, SLC23A1, SLC23A2, SLC23A3, SLC24A1, SLC24A2, SLC24A3, SLC24A4, SLC24A5, SLC25A1, SLC25A10, SLC25A11, SLC25A12, SLC25A13, SLC25A14, SLC25A15, SLC25A16, SLC25A17, SLC25A18, SLC25A19, SLC25A2, SLC25A20, SLC25A21, SLC25A22, SLC25A23, SLC25A24, SLC25A25, SLC25A26, SLC25A27, SLC25A28, SLC25A29, SLC25A3, SLC25A30, SLC25A31, SLC25A32, SLC25A33, SLC25A34, SLC25A35, SLC25A36, SLC25A37, SLC25A38, SLC25A39, SLC25A4, SLC25A40, SLC25A41, SLC25A42, SLC25A43, SLC25A44, SLC25A45, SLC25A46, SLC25A47, SLC25A48, SLC25A5, SLC25A51, SLC25A52, SLC25A53, SLC25A6, SLC26A1, SLC26A11, SLC26A2, SLC26A3, SLC26A4, SLC26A5, SLC26A6, SLC26A7, SLC26A8, SLC26A9, SLC27A1, SLC27A2, SLC27A3, SLC27A4, SLC27A5, SLC27A6, SLC28A1, SLC28A2, SLC28A3, SLC29A1, SLC29A2, SLC29A3, SLC29A4, SLC2A1, SLC2A10, SLC2A11, SLC2A12, SLC2A13, SLC2A14, SLC2A2, SLC2A3, SLC2A4, SLC2A5, SLC2A6, SLC2A7, SLC2A8, SLC2A9, SLC30A1, SLC30A10, SLC30A2, SLC30A3, SLC30A4, SLC30A5, SLC30A6, SLC30A7, SLC30A8, SLC30A9, SLC31A1, SLC31A2, SLC32A1, SLC33A1, SLC33A2, SLC34A1, SLC34A2, SLC34A3, SLC35A1, SLC35A2, SLC35A3, SLC35A4, SLC35A5, SLC35B1, SLC35B2, SLC35B3, SLC35B4, SLC35C1, SLC35D1, SLC35D2, SLC35D3, SLC35D4, SLC35E1, SLC35E2B, SLC35E3, SLC35E4, SLC35F1, SLC35F2, SLC35F3, SLC35F4, SLC35F5, SLC35F6, SLC35G1, SLC35G2, SLC35G3, SLC35G4, SLC35G5, SLC35G6, SLC35H1, SLC36A1, SLC36A2, SLC36A3, SLC36A4, SLC37A1, SLC37A2, SLC37A3, SLC37A4, SLC38A1, SLC38A10, SLC38A11, SLC38A12, SLC38A2, SLC38A3, SLC38A4, SLC38A5, SLC38A6, SLC38A7, SLC38A8, SLC38A9, SLC39A1, SLC39A10, SLC39A11, SLC39A12, SLC39A13, SLC39A14, SLC39A2, SLC39A3, SLC39A4, SLC39A5, SLC39A6, SLC39A7, SLC39A8, SLC39A9, SLC3A1, SLC3A2, SLC40A1, SLC41A1, SLC41A2, SLC41A3, SLC43A1, SLC43A2, SLC43A3, SLC44A1, SLC44A2, SLC44A3, SLC44A4, SLC44A5, SLC45A1, SLC45A2, SLC45A3, SLC45A4, SLC46A1, SLC46A2, SLC46A3, SLC47A1, SLC47A2, SLC48A1, SLC49A3, SLC49A4, SLC4A1, SLC4A10, SLC4A11, SLC4A2, SLC4A3, SLC4A4, SLC4A5, SLC4A7, SLC4A8, SLC4A9, SLC50A1, SLC51A, SLC51B, SLC52A1, SLC52A2, SLC52A3, SLC5A1, SLC5A10, SLC5A11, SLC5A12, SLC5A2, SLC5A3, SLC5A4, SLC5A5, SLC5A6, SLC5A7, SLC5A8, SLC5A9, SLC60A1, SLC60A2, SLC61A1, SLC67A1, SLC67A2, SLC68A1, SLC6A1, SLC6A11, SLC6A12, SLC6A13, SLC6A14, SLC6A15, SLC6A16, SLC6A17, SLC6A18, SLC6A19, SLC6A2, SLC6A20, SLC6A3, SLC6A4, SLC6A5, SLC6A6, SLC6A7, SLC6A8, SLC6A9, SLC71A1, SLC71A2, SLC75A1, SLC7A1, SLC7A10, SLC7A11, SLC7A13, SLC7A14, SLC7A2, SLC7A3, SLC7A4, SLC7A5, SLC7A6, SLC7A7, SLC7A8, SLC7A9, SLC8A1, SLC8A2, SLC8A3, SLC8B1, SLC9A1, SLC9A2, SLC9A3, SLC9A4, SLC9A5, SLC9A6, SLC9A7, SLC9A8, SLC9A9, SLC9B1, SLC9B2, SLC9C1, SLC9C2, SLCO1A2, SLCO1B1, SLCO1B3, SLCO1C1, SLCO2A1, SLCO2B1, SLCO3A1, SLCO4A1, SLCO4C1, SLCO5A1, SLCO6A1, SPNS1, SPNS2, SPNS3, SV2A, SV2B, SV2C, SVOP, SVOPL, TMEM165, TUSC3, UCP1, UCP2, UCP3, UNC93A, UNC93B1, XPR1
Column: MSB-16-e9652-s002.xlsx-slc_annotation-Ensembl_ID; MSB-16-e9652-s002.xlsx-slc_annotation-HGNC_symbol
Caption: mechanism, and subcellular localization of 446 human SLCs with data derived from primary literature (**Table EV1**)  Table EV1  Click here for additional data file

Genes (319): FLVCR1, FLVCR2, LETM1, MAGT1, MFSD2A, MFSD2B, MPC1, MPC1L, MPC2, NIPA1, NIPA2, NIPAL1, NIPAL4, NPC1, NPC1L1, RHAG, RHBG, RHCG, SFXN1, SFXN2, SFXN3, SLC10A1, SLC10A2, SLC10A6, SLC11A1, SLC11A2, SLC12A1, SLC12A2, SLC12A3, SLC12A4, SLC12A5, SLC12A6, SLC12A7, SLC13A1, SLC13A2, SLC13A3, SLC13A4, SLC13A5, SLC14A1, SLC14A2, SLC15A1, SLC15A2, SLC15A3, SLC15A4, SLC16A1, SLC16A10, SLC16A11, SLC16A12, SLC16A2, SLC16A3, SLC16A6, SLC16A7, SLC16A8, SLC16A9, SLC17A1, SLC17A2, SLC17A3, SLC17A4, SLC17A5, SLC17A6, SLC17A7, SLC17A8, SLC17A9, SLC18A1, SLC18A2, SLC18A3, SLC18B1, SLC19A1, SLC19A2, SLC19A3, SLC1A1, SLC1A2, SLC1A3, SLC1A4, SLC1A5, SLC1A6, SLC1A7, SLC20A1, SLC20A2, SLC22A1, SLC22A11, SLC22A12, SLC22A13, SLC22A16, SLC22A2, SLC22A24, SLC22A3, SLC22A4, SLC22A5, SLC22A6, SLC22A7, SLC22A8, SLC22A9, SLC23A1, SLC23A2, SLC24A1, SLC24A2, SLC24A3, SLC24A4, SLC24A5, SLC25A1, SLC25A10, SLC25A11, SLC25A12, SLC25A13, SLC25A15, SLC25A16, SLC25A17, SLC25A18, SLC25A19, SLC25A2, SLC25A20, SLC25A21, SLC25A22, SLC25A23, SLC25A24, SLC25A25, SLC25A26, SLC25A29, SLC25A3, SLC25A30, SLC25A31, SLC25A33, SLC25A36, SLC25A38, SLC25A4, SLC25A42, SLC25A44, SLC25A5, SLC25A6, SLC26A1, SLC26A11, SLC26A2, SLC26A3, SLC26A4, SLC26A5, SLC26A6, SLC26A7, SLC26A8, SLC26A9, SLC27A1, SLC27A2, SLC27A4, SLC27A5, SLC27A6, SLC28A1, SLC28A2, SLC28A3, SLC29A1, SLC29A2, SLC29A3, SLC29A4, SLC2A1, SLC2A10, SLC2A11, SLC2A12, SLC2A13, SLC2A14, SLC2A2, SLC2A3, SLC2A4, SLC2A5, SLC2A7, SLC2A9, SLC30A1, SLC30A10, SLC30A2, SLC30A3, SLC30A4, SLC30A5, SLC30A6, SLC30A7, SLC30A8, SLC30A9, SLC31A1, SLC31A2, SLC32A1, SLC33A1, SLC34A1, SLC34A2, SLC34A3, SLC35A1, SLC35A2, SLC35A3, SLC35B1, SLC35B2, SLC35B3, SLC35B4, SLC35C1, SLC35D1, SLC35D2, SLC35F3, SLC36A1, SLC36A2, SLC36A4, SLC37A1, SLC37A2, SLC37A3, SLC37A4, SLC38A1, SLC38A2, SLC38A3, SLC38A4, SLC38A5, SLC38A7, SLC38A9, SLC39A1, SLC39A10, SLC39A12, SLC39A13, SLC39A14, SLC39A2, SLC39A3, SLC39A4, SLC39A5, SLC39A6, SLC39A7, SLC39A8, SLC39A9, SLC40A1, SLC41A1, SLC41A2, SLC41A3, SLC43A1, SLC43A2, SLC43A3, SLC44A1, SLC44A2, SLC44A4, SLC45A1, SLC45A2, SLC46A1, SLC47A1, SLC47A2, SLC48A1, SLC4A1, SLC4A10, SLC4A11, SLC4A2, SLC4A3, SLC4A4, SLC4A5, SLC4A7, SLC4A8, SLC4A9, SLC51A, SLC51B, SLC52A1, SLC52A2, SLC52A3, SLC5A1, SLC5A10, SLC5A11, SLC5A12, SLC5A2, SLC5A3, SLC5A4, SLC5A5, SLC5A6, SLC5A7, SLC5A8, SLC5A9, SLC6A1, SLC6A11, SLC6A12, SLC6A13, SLC6A14, SLC6A15, SLC6A18, SLC6A19, SLC6A2, SLC6A20, SLC6A3, SLC6A4, SLC6A5, SLC6A6, SLC6A7, SLC6A8, SLC6A9, SLC75A1, SLC7A1, SLC7A10, SLC7A11, SLC7A2, SLC7A3, SLC7A5, SLC7A6, SLC7A7, SLC7A8, SLC7A9, SLC8A1, SLC8A2, SLC8A3, SLC8B1, SLC9A1, SLC9A2, SLC9A3, SLC9A5, SLC9A6, SLC9A7, SLC9A8, SLC9A9, SLC9B2, SLC9C1, SLCO1A2, SLCO1B1, SLCO1B3, SLCO1C1, SLCO2A1, SLCO2B1, SLCO3A1, SLCO4A1, SLCO4C1, SPNS2, TUSC3, UCP1, UCP2, UCP3, XPR1
Column: MSB-16-e9652-s002.xlsx-substrate_ontology-Ensembl_ID; MSB-16-e9652-s002.xlsx-substrate_ontology-HGNC_symbol
Caption: mechanism, and subcellular localization of 446 human SLCs with data derived from primary literature (**Table EV1**)  Table EV1  Click here for additional data file

Paper: PMC7374931
